Paper: PMC9198965
Gene lists read by software from the paper's tables and supplementary files (Rummagene). Names were converted to human gene symbols, whatever the organism studied; row order is not kept.

Column: Table_5.XLSX-Sheet1-Gene_Name
Caption: Click here for additional data file
Genes (25): ARPC1B CSNK2A2 TRPC5 TXNDC5 MEGF10 CRELD1 FAM20C SPP1 CHIT1 RTCB MIDEAS NPEPPS TYMP SDCBP2 PSMB6 S100A11 PSAPL1 SKP1 RAP1B LGALSL ARHGEF10L PDIA6 PTGES3 GCM2 C1QA

Column: Table_4.XLSX-Fold_change_of_protein_level-Gene
Caption: the overall trends of the label-free quantification and PRM results were consistent (Figure 5, **Supplementary Table S4**)  Fold change of protein level in Label-free and PRM (Post / Pre)  Click here for additional data file
Genes (6): PSAPL1 NPEPPS TYMP C1QA SPP1 RTCB

Column: Table_1.XLSX-Significant_difference-Gene_Name
Caption: A total of 2680 VH proteins were identified in this study (**Supplementary Table S1**)  Protein identification and quantification, a total of 2680 vitreous proteins were identified  Click here for additional data file
Genes (1843): HSPD1 DPT SPARC GOLIM4 LOX ABCF1 FABP5 GOT2 CRTAC1 F2 DYNC1H1 EIF3K PRSS8 CLUH VTN TKT KPRP CTSH CP CAPNS2 LCN1 EEA1 CDC42 TIMP1 MXRA8 ERLIN2 CLSTN3 CSTA ANXA4 RPS28 PRSS35 ANXA6 CSNK1A1 BNIP3L PLG CCT8 DIP2B SEMA4B IL1RN MYOF GPI MASP1 HSPA1B C8G FCHSD1 DDI2 PPL FARSA XRCC6 RER1 NONO C1QL1 NCKAP1 ADAMTS13 PPP5C APOC3 SPP1 HEBP2 RNASE4 SERPINA7 ING5 SRP72 SERPINA5 CUTA CETP SCGB1A1 CDH6 FAHD1 GIPC1 DPP7 CD84 ATP6AP1 TUBB4A B4GAT1 GLRX H3-7 RPSA RUVBL1 BTD VPS35 RARRES1 WIPI2 BLK ATP5PB SRPRB SART3 RPL15 TPM4 RNASE7 ALDH1A1 ANG YWHAB ZG16B COLEC12 C3 DNAJA2 EPPK1 CAT STRN MGAT1 PSMD2 SPOCK2 BKGD RDH10 ANXA3 VAPA ILF2 PSMC6 DPYSL2 PLK3 SBSN TGM5 NBEAL2 MIDEAS NUCB2 PPBP EGFLAM ALDH7A1 CPM NRXN2 L1CAM AZGP1 LTA4H UMOD PRPF8 SBF1 CORO7 ABHD14B CAB39 DCTN1 ITIH2 ANXA1 SERPING1 TUBB2A GTPBP1 GMIP SRSF9 GOLGB1 OLFML3 POR GCA MYH4 CRYGS SPON1 PLA2G4B GLTP NDRG2 PFKP PDIA6 PITPNA NELL2 ATP6AP2 ADIPOQ HMOX2 REL AHSG MYO1E CAPZB SRPK1 PLTP NAPA RBMX YBX1 BLVRA NAP1L4 RTBDN SPOCK1 CYRIB EIF3C RPS10 GRHPR RAB18 COL18A1 ALDH3A1 RPL27 PSMC1 APPL1 LGALS1 SUMO2 ACADVL COPS3 ECM1 PYCARD UPF1 CTSV CPQ POLR1C NUP54 SSH3 SULT2B1 NUTF2 PTN ANXA5 PCMT1 PAWR CNTNAP2 HOOK3 COPB1 GGCT CS TUFT1 SEC24C EIF4A3 OGT ALDH9A1 GOLGA4 HSP90AB1 GLOD4 CHI3L2 RPS5 PARK7 RPL19 SSB CANX SERPINA10 CDSN ALDH4A1 NEO1 MAN1A1 SAG ARCN1 CAST KLK5 APOC2 NME2 VARS1 GJB2 NHLRC3 S100A10 DSG4 SAA4 IHO1 CA2 STAT1 MYO1D TJP2 COL9A2 RAN LMNB1 EIF3G GOT1 CFI IDE CFP RPS8 CNTN1 HABP2 FKBP1A AKR7A2 CYB5R3 PGLS APOC1 APOM VDAC1 TF LTF MBP VSTM2B COPS6 TPPP3 PRXL2A PSMB2 H6PD TMED9 CRKL CTSB ACBD3 COL2A1 FASN GSTM3 THBS2 PHGDH VAT1 KRT32 FCN3 PTPRF HEXB RPS4X CAPZA2 RAB11A TAGLN2 SQLE LYPLA1 ISLR PRMT5 FTL HDLBP SFRP1 MAN2B1 PPA1 APOF RAB5A HSPG2 CTNNA1 APOA1 CNTN2 COCH ADAM15 C2 EMD CHI3L1 SPTA1 OGN SERPINF2 AARS1 HSPA9 A1BG XRCC5 SORL1 VPS39 NBL1 CADM1 B4GALT1 NDRG1 LAMB2 PI16 C6 COPB2 VMO1 ARHGAP1 PLBD2 CRABP2 SLC5A1 MT-ND5 OTUB2 C2CD4B LTBP2 PGRMC2 PSMB5 MAN2A1 BLVRB GDI1 BMP1 PCSK1N PSME2 PON1 PSMA2 SERPINB1 AKR1B10 SERPINB6 USP5 DBI SCNN1D HSP90AA1 TMED4 CBR1 KPLCE TUBB6 EIF1 CFHR2 TMPO MST1 PFN1 RAB6A MBL2 RB1CC1 CDH13 CAPNS1 SEMA3B HBE1 DUSP14 SERPINB8 CPXM2 HARS1 FUBP1 INHBB RBM14 MYL12A PSMD13 CTSC RPS14 DNAJB1 PSMB6 HTT SND1 PTPA ETF1 HLA-DPB1 RTCB AIFM1 HP1BP3 LRRC15 MEGF10 SEPTIN9 BCHE ATP5F1B DSC3 MYO5A FGG IDH2 CPAMD8 NARS1 APPL2 PSMD11 TST AP1G1 PPT1 ATL3 MINPP1 MCM7 AK1 REEP5 CLIC4 TPP1 ITGA2 OLFM1 CFB DDX17 NAGLU RAB1A ERH PRDX1 GATD3 OGDH HK1 CDH5 SNCA PRDX2 FDPS CLUL1 EXOC5 P4HB MYH10 NUMA1 OLFML2B PLEC LAP3 CLN5 CLINT1 GLO1 CNTN4 LMNB2 EFEMP1 C1QC RS1 PCBP2 RPL17 H1-4 PLXDC2 ARPC1A ENO2 PFDN5 MLEC IQGAP1 ABCA12 TOP1 RPS2 COL5A1 NME1 CPA4 TARS1 MMRN1 XYLT1 C1RL SEMA6D KIF13B CBR3 FSCN1 H2AZ2 H2AC14 LAMA4 MYO1B TRH HEXA DLD RNASE2 HSPA13 ABCD3 PCDH1 CALM3 GOLGA2 SH3BGRL3 EEF1D C9 C1QB CPN1 SMPD2 PTBP1 PLIN2 APOA4 CKAP5 APLP2 APP ACTR2 SEPTIN10 ORM2 ARF1 ACTR3 FERMT1 DCD FCGR3B GNS EHD1 KLC3 MYCBP RNASET2 MVP TGM2 MTAP MIF EFEMP2 DSG2 ATP6V1C2 CFHR3 USP14 STRN3 PLA2G4D DBNL MMP2 BICD2 SDR16C5 MCAM IMPDH2 APCS UGP2 CDC37 FLNA ART3 NAMPT TUBA1B FAM162A MARK2 ICAM1 ARF4 LAMC1 VDAC3 EMC1 NRP1 TGFB2 ESYT1 ALAD GBE1 DDX3X PON2 RAC1 SFPQ PSMC4 SET CSNK2A1 SKIC3 TXNDC5 ACAT1 PTMA LSR LMAN1 PDCD6 CAMK2D C7 SERPINH1 CCL14 HLA-C ANK3 MTPN SFRP4 EEF2 ACACA SPARCL1 F13B C1QTNF3 ATP5F1C F11 LYPLAL1 MATR3 CCT3 SEC23A PRCP UBE2V1 MFAP4 ARSF MDK VGF ITIH4 PLA2G4E DIPK1C CD93 ATP6V1E1 LDHA CCDC6 LTBP1 RNPEP TGFBI A2ML1 CRYGC TUBA1C FSTL4 SERPINB7 EIF3A LSM8 TNR DST PLAA CRISP3 QARS1 S100P GTF2I PEBP4 SRGN ORM1 MARCKS APOL2 LRP2 EIF2S1 CDH1 USO1 ALCAM TTN COPS2 NCCRP1 ADH5 SPTLC1 CRYBB2 CLSTN1 C8B NAA10 LTBP3 ITIH3 CCT6A GPNMB SEMA7A KRT1 NRP2 TTLL12 CLEC3B RALGAPA2 H4C1 DSP MAB21L4 ALDH3A2 LEFTY2 ENO3 DERA IGFBP2 S100A6 MAN2A2 PTK7 EBP SHBG ST6GALNAC5 HSPH1 EIF5B GRPEL1 RAB3GAP2 G6PD CLIC1 AGO2 CRYAB PLCB3 EPS8L1 ENDOU DARS1 MAN1B1 KPNA1 CD163 GBA1 ICAM2 SERPINA12 CRELD1 SLC2A1 CASP14 DNAJA1 FBN2 NUCB1 FCN2 GSTM1 RPL18 TPRG1 IARS1 PPP2CA AKR1A1 CRABP1 CD44 TCN2 MYL6 ME1 TWSG1 SLC6A14 EIF4A1 RAB2A MAN2B2 CARM1 PRDX5 HP APOBEC3A SPTAN1 NPEPPS RACK1 STAT3 DDX39B TUBB CGREF1 VIM CTHRC1 TIE1 CA1 RPS6 CD109 BAG3 PPIB MACROH2A1 HAPLN3 HNRNPC PHB1 MAP2K2 TCP1 F12 SEPTIN7 KCTD4 MFAP2 RUVBL2 VPS29 DPP3 BPGM KLK10 FAH KLC1 RARRES2 GPHN GSDMC NPTX1 C4BPB NDUFA9 DDT PFKFB2 TIMP2 C5 HSPB1 VDAC2 LARP1 ADA2 CA3 RPS7 TREX2 STT3B MAPRE1 HNRNPUL1 FCGBP CSNK2A2 TIMM23B NPC1 RPL11 YARS1 PSME1 UBE2L3 IMPA1 LUM CNRIP1 ANXA8L1 PLS3 PPP1R13L RHOG IGF2R NTM MARS1 NEU1 PON3 CNDP1 ABCA13 DSG1 BPIFA1 REG3A PTPRG NEGR1 GPX1 TLN1 SNRPD3 QSOX1 FAP EPS15L1 DSG3 IMPG1 SMPDL3A CALU DCTN2 SEMA3F SERPINB3 LYZ AHCY CSDE1 FLII CTNNB1 CHL1 UCHL3 TNC ADAMTS1 GDA PSMD12 PEF1 ECHS1 SLC25A11 NCLN PLCD1 COL11A1 PHLDB3 TOP2B TMT1A GNPTG PLD3 UBA52 DKK3 GRIPAP1 EIF2S3 PGK1 IFI16 DHX9 PA2G4 OPRPN LOC102724971 RASGRF2 RALB THBS4 COL3A1 ATP2A2 ACTG1 MYOC LMAN2 GSDMA RPL7A ADAMDEC1 PSMD6 ALDH2 CALML3 SCPEP1 GM2A CSTB AGRN CFL1 CD59 SPRR2G C4BPA TNFSF13B PABPC1 CDK5RAP3 NCAN MOXD1 ELMOD1 HMOX1 ASCC3 RBP3 PCYOX1 UBA1 ARPC5L ETHE1 NCAM2 CREG1 CLTC ITPR3 HGFAC TNXB TGM1 COPA NPTX2 F10 ATG4B AFM RPLP0 CTSS KIF5B DDX6 PCBP1 GNPDA1 AGT VLDLR BAIAP2 ATP2A1 CTSO RTRAF PCOLCE2 MMP9 PRPS1 HSD17B4 ATP5PO RCVRN H1-0 PDCD6IP HSP90B1 LEP HADHB GPLD1 TRIM25 METRNL DSC2 AP1M1 SLC27A4 PC HDAC1 EPDR1 MAN1C1 TMED5 EZR PLOD1 LACRT NIBAN2 RNASE1 HNRNPR POF1B BGN SPTBN2 PZP SF3B1 ALOX12B GSPT1 CYB5A ACSL1 HSPA6 ABCE1 TARDBP PCSK2 IGFBP5 CTSZ CORO1A FKBP4 RBP1 HNRNPA1 ALDOA CUL3 RAB24 NPM1 APLP1 PEPD C1QBP COL9A1 HEPHL1 RBBP9 PTPRZ1 TUFM KDR HAGH SPRR2A RELN ASAH1 RLBP1 GDI2 IL37 SERPINB2 HPX FARSB CYFIP2 EFHD2 IGF2 TPM1 CGGBP1 YOD1 EIF4G1 OPLAH ATP5F1D YWHAE C1QA TCHH GSTK1 SELENOF KCTD12 MASP2 ZNF185 HMGB1 BST1 CSNK1D PDLIM5 SERPIND1 DIAPH1 BLMH DECR1 SNED1 CUL1 GSR COL1A2 RPLP2 SERPINA3 MAP2 MYH14 CST3 ARPC4 PGAM1 MYO1C YWHAH RAD50 YTHDF1 ESD HIP1R MDH1 RAB21 CKAP4 TMEM132A CFH CAPG TRPC5 SCGB2A1 WIF1 TACC3 KHDRBS1 IGLL1 PRSS3 SMC3 MYO6 TSN GFUS CRYBG1 MT-CO2 MEGF8 LAD1 CRP CTNND1 FETUB EXOC4 VSIG4 HNRNPU RRBP1 ECPAS PTPRJ RHEB PCDH12 ITM2B TAGLN ANXA7 LMO7 SERPINB13 NDUFS3 SEC31A CXCL16 SRSF1 SOD1 CFHR4 EXOC2 KPNA3 ACAD9 C1R RPL31 VCP HNRNPA3 S100A16 APOL1 CAMP F9 CFD NFASC PSMB8 ROBO1 GCLC AHNAK2 USP7 PTPRK APRT PROCR FRZB MYH2 SOD3 HYOU1 CMPK1 UBE2N ATXN10 IGFBP3 CSRP1 PTGS1 EVPL ECH1 PGD CHRDL1 C4A SKP1 RPL22 DHX15 SYNE2 BICDL2 SMARCC2 SDHA INTS5 SERPINA9 TOMM22 WDR1 HPR CLU CST6 NUDT5 RTN3 CACHD1 HUWE1 ATP6V0A4 FGFBP2 RPS3A PYGB ARG1 SYNCRIP PRNP FDFT1 KRTAP13-1 DDX5 CALR HNRNPM POLDIP2 TREM2 YIPF3 DDX23 SAA1 NOP58 PDLIM2 ANXA11 FCGR3A MYCBP2 KLKB1 PIK3IP1 RPL26 ERO1A ALDH1A3 FBLN1 HK2 VSIG8 GLUD1 SOD2 NPC2 RTN4 SEC23B APOH ETFA IVL S100A14 PIP CNDP2 CPNE3 RPL12 KLK11 ANKHD1 S100A4 GALC GLUL RHOA SNF8 PTCHD3 RPS20 PTPDC1 CCT5 ARL8B RPS15A ATP12A ACAN LBP MAL2 SERPINA1 TJP1 SNRNP200 ACP3 ACAA2 CCT2 HNRNPK GUCA2A PTPRS DMBT1 USP2 ZG16 AEBP1 SLC3A2 SEMG1 CSPG4 HRG GIGYF2 FABP1 CD5L SERTAD2 NSUN2 TXN SRSF3 LRPPRC ELOC VPS26A STRAP MYH6 GAN FH DEFA3 PCYT1A SLC25A5 GCM2 PERP PAFAH1B1 APMAP RNF14 SERPINA6 KRTAP11-1 DCXR ARHGEF10L EML2 CFHR1 MAT2A ARHGDIA IGFBP4 ERMP1 CCDC186 DPP4 OXSR1 HSPA4L PDIA4 GGH NIT2 PSAPL1 PAPLN MDH2 MGAT5 SERPINB5 OAF CLIC3 LCE2C TECR PSMD1 PROZ FIS1 COL5A2 ALDH18A1 LXN S100A7 LGALS3 RND3 STOM GCLM U2AF2 VAMP2 SCEL GPC1 SACK1H TTC39B IMMT CYP51A1 SNX6 ALDH1L1 PGLYRP2 NDUFA8 COX5B BCAP31 NACA ARPC3 CKM ASGR2 ACO2 PSAT1 PPP1R7 SERPINE3 MPO RPS12 VWA1 DHCR24 SQOR UGGT1 LRBA ATP5F1A SRP68 ARHGEF18 ENDOD1 EIF6 TPI1 CAP1 PPFIBP2 ANK1 RPN2 GSS PAICS PLXDC1 CAND1 ANP32B USP15 COL12A1 CD14 ACTN1 YWHAQ RPS9 TUBB4B COL6A1 VSTM2A UBXN2A HSPA4 SPINK5 CD207 APOC4 BBOX1 PROC DNER EHD4 CALML5 CAPN1 SEC22B AMBP PYGL AP1M2 VPS4B SDR9C7 FGB GKN1 CD248 CROCC H1-5 ENPP2 DSTN S100A9 SERPINI1 NDUFV1 KTN1 LORICRIN TMEM40 AOC3 ILF3 TFRC ARPC1B TSPOAP1 CDH2 STC1 SUN2 ARHGDIB PSMA1 CLIP1 IMPA2 PGM2 OMG PSME3 ACLY ATRN VPS45 DSC1 PSMD3 RCC2 PPP1CA RPS16 VTI1B ESYT3 ASPH SFRP2 PLA2G15 MRC2 SERPINF1 LARS1 HSPA8 PHB2 RPL28 TGM3 FSTL5 FAM20C TPP2 PLXNB2 HLA-DRA SNX27 LCP1 CYFIP1 NAGK SEH1L PDGFRB SERPINC1 SUB1 FLNB HNRNPA0 ALDOC HSPA5 HNRNPUL2 SLPI BORCS7 PMVK NANS UBQLN1 SFN NRXN1 IDH1 TUBA3C SF3B3 HNRNPL CKMT1A SEMA6A GPX3 TRIM16 HTRA1 RAPGEF4 KPNB1 COL6A3 RPL5 SPATA31H1 PPP2R1A PKM ARPC2 MGP RTCA RPS11 POTEE CAPZA1 COL1A1 HINT1 ZSWIM9 FBP1 RPS3 MAPRE2 TPT1 NRDC REG1A IGFBP7 ITIH5 SPTBN1 VEGFA CELSR2 PSMC2 RPL23 APOB EIF5 CCDC73 PKP3 EIPR1 STAT2 FBN1 PTGES3 ANPEP EFTUD2 HBA1 APOE IGFALS EEF1B2 CTTN SLC25A13 HBB EIF4H ACP1 CRYBG2 GART HNRNPH3 RPL4 QPCT PTK6 PSMA3 HBD CTSD SELENBP1 GAA NUCLEOLIN CACNA2D1 CTSL IL6ST APEH SNRPD1 NAGA UQCRC2 SPRR1B MET PALLD RANBP2 PSMB1 IQGAP2 SLK DAG1 YWHAG NUDC GFPT1 TMED10 CANT1 MYH9 KLK7 TUBAL3 HBG1 KLK9 C4B PROS1 LCAT GNB1 EFNA1 OXCT1 NID2 WARS1 RAB10 IST1 PGRMC1 FBLN5 B2M PSMA5 GP1BA CRYBB1 PICALM COMP NDUFS1 HNRNPD S100A2 PRKDC MICALL1 HSPA2 NUDT21 CMAS PRKRA PRG4 FLT1 MB EIF3M BCAM NOP56 CPSF7 DYNLL1 ACOX1 KRT6B WFIKKN2 NSF CTSA COPG1 PRICKLE1 FSTL1 VSNL1 NPLOC4 PREP MFGE8 DLST SERPINB12 SPP2 COPZ1 VCAN C1S TOLLIP LMNA EMILIN2 PGM1 FAM3C ACTR1A MANBA CCN2 SPCS3 PSMA7 COL6A2 PSMC5 PRKCSH CRYAA PSMD4 LIMA1 IDS COL15A1 CSE1L CHD4 SEZ6L2 MBOAT7 PRKAG1 SERPINE2 ORMDL1 ATP1A3 DDX46 A2M DNM2 GSTP1 GALE DYNC1I2 LAMP1 NEU2 NID1 HECTD1 LUC7L3 PRELP TUBA4A CARS1 UGDH SNX1 XPO1 CDH11 APOD ACTB VCL LGALS7 SIAE OLFM2 VASN TNPO3 TPD52L2 LDHAL6B PAM PRPS2 PSMA6 GSK3B UQCRC1 S100A7A CPVL MYO5B SERPINB4 IL36G RALY PXDN GCN1 RPL30 MSN S100A8 GANAB HLA-B LGALSL SNX9 ALOXE3 EIF3B GRIA4 GNAI3 GUCA2B PTPRM CHIT1 ENO1 FUCA2 WASHC5 NT5C3A PFKL ACTA1 PSPC1 APOA2 HNRNPA2B1 RPL3 LAMB1 S100A3 DIS3 SEZ6 AP1B1 RPL6 RPS24 PTGDS OTUB1 TRAP1 DDAH2 TYMP CLEC11A ATP6V1B2 TUBB8 S100A11 F13A1 CPB2 ANXA9 ACTN4 ACTN2 PTPN11 EIF3D CHGA RAB25 PLIN3 SLURP2 SORCS1 RPN1 SEMA3A GIT2 RARS1 GSTO1 CALCOCO1 HADHA MYO18A NRXN3 FGD6 SELL RPL7 FTH1 KNG1 GPX4 ANGPTL4 FKBP15 ABI3BP NLGN1 ST13 COL4A2 CPE DBH GDF11 RAB5C RPL9 MTHFD1 GOLGA3 CKB CDHR1 PLBD1 HSPE1 FN1 COLEC11 GARS1 ATIC TM9SF2 STK10 RBP4 PCOLCE CTBS CADM4 EIF3L PRDX6 PKP1 TOR3A PALM LETM1 CDON EIF3E PSMC3 SEC11C THY1 CRYZ NAE1 LPA AHNAK WNK1 ERAP1 ERP29 PIGR TPR ATP6V1A SCG3 RPS13 FSTL3 BPIFB1 HBZ COPS4 EIF5A TBCA HNRNPH1 DAD1 STIP1 SELENOP SEZ6L HPRT1 PSMD5 C8A SHMT2 VWA5A ACP7 LGALS3BP OLA1 RNH1 SMARCA5 LRG1 PTX3 CRYGD G3BP1 TALDO1 IPO5 GOLM1 TTR CNOT12 AFP CSF1R ITIH1 DDR1 HMGCS1 CPN2 KARS1 EPRS1 VCAM1 KHSRP LSAMP GC FABP7 GAS6 RAB14 RPS6KA1 CCT4 MACROH2A2 SSR4 RO60 ARF5 MUC5AC PADI1 GALNT10 VNN1 SORD RPS18 RPL35A STC2 ASPRV1 PDIA3 SDF4 SPRR2B MMRN2 TMED2 MXRA5 VWF NRCAM GLIPR2 MACF1 UQCRFS1 LRIT1 DHRS9 RBM39 PNP CYTL1 STAB1 EIF2B1 COX4I1 RANGAP1 ICOSLG NLRP10 SERPINE1 PSMA4 LRP1 PPIA MYH1 MDGA1 FGA SARS1 RAP1B HLA-A FBLN2 PAPPA2 PSAP PSMB3 JCHAIN MEMO1 OPTC PPA2 PSMB4 NSFL1C PEBP1 DDOST RPL10 FNTA ANKRD35 LY6D RPL10A CHGB TPM3 KRTAP3-3 MAP4 LOXL3 RPS6KA3 ATP6V0A1 HAL ANXA2 ANKRD22 LDHB MSTN IGFBP6 MYDGF TRIM29 METAP2 COX7A2 CCDC47 NOMO3 AGA YWHAZ PGM3 MLF2 SDCBP2 NCAM1 LRRC4B JUP SH3BGRL CCT7 IPO7 RCN1 TXNL1 NLRX1 CHMP4B AIMP1 RAB7A KLK6 LCN2 GAPDH SERPINA4 F5 RPL37A H2BC13 UBR4 C1QTNF5 EEF1G MRC1 RPL13 NCBP1

Column: Table_1.XLSX-presence_or_absence_difference-Gene_Name
Genes (8): LEMD2 SACM1L DNPH1 UROD RIGI PREB RNPS1 SUPT5H
